Paper: PMC8042241
Source: Rummagene, which extracts columns of genes from supplementary tables. Genes are given as human symbols even where the study used another organism, and not in the table's order.

Column: mmc2.csv--mrna
Caption: 0.001, which constituted a large network. This network comprised 1,311 nodes and 65,114 edges (**Data S1**)  Data S1. The network of nodes and edges
Genes (673): ABCA2, ABCA5, ABCA9, ABR, ACAA2, ACD, ACKR1, ACO1, ACOX2, ACSM4, ACTN3, ACTR2, ADAMTS15, ADAMTS20, ADAMTS8, ADGRA1, ADIRF, ADSS1, AFAP1L1, AFTPH, AGAP5, AGPAT4, AJM1, AKAP19, AKR7A3, ANKRD16, ANKRD61, ANXA6, AP5B1, APOL4, APOL5, ARHGEF6, ARL2, ARMS2, ARPP19, ARSJ, ASB11, ASCL3, ASPSCR1, ASXL1, ATG4B, ATL1, ATOH7, ATP13A1, ATP2B2, ATRAID, B3GAT1, B3GAT3, B4GALT1, BARHL2, BBLN, BCL9, BEST2, BEST4, BFSP1, BHLHA15, BLOC1S4, BMP1, BMS1, BRCA1, BRD3, BRSK1, BRSK2, BST1, BTNL3, C10orf53, C1QTNF8, C1orf116, C1orf35, C3orf18, C8orf74, CACFD1, CACNA1C, CAMK2B, CAMKMT, CAPZA2, CARHSP1, CASK, CASP12, CASP14, CATSPERH, CAV1, CCDC157, CCM2L, CCND3, CCNE2, CD33, CD36, CD40, CD55, CD7, CD81, CD84, CDC37L1, CDH11, CDIPT, CDK18, CDK2AP2, CENPM, CENPO, CEP126, CEP152, CEP68, CFAP276, CFC1, CHD9, CHRM5, CHRNG, CILP2, CIMIP7, CISD3, CKB, CLDND2, CLMB, CLYBL, CMKLR1, CMTM2, CNP, CNPY4, CNTN6, COL4A2, COL4A4, COQ8A, CPB1, CR2, CRHR2, CRYBB3, CSN2, CSRP1, CST1, CTBP1, CTDSP2, CTSF, CTSZ, CX3CL1, CXCL13, CXorf49B, CYP4F3, CYSLTR2, CYSRT1, CYSTM1, CYTIP, DACT1, DAZL, DCAF7, DCDC2B, DCN, DDI2, DDRGK1, DDX19B, DEAF1, DEFB128, DENND4C, DERL3, DFFB, DGCR2, DHTKD1, DLK2, DLL4, DMXL2, DNAH6, DNASE1L3, DPYSL2, DRAXIN, DTX4, DUSP26, DUSP7, DYNC1LI1, E2F3, EBAG9, ECE2, EDN3, EEF1A1, EGFR, EIF2B2, EIF4G1, ELP3, EMILIN1, EMP1, EMP3, ENKUR, ENOX2, ENPP1, ENTPD2, ENY2, EPB41L4B, EPHX1, EPPK1, ERCC6L2, ERICH6, ESCO1, EVPLL, EXD2, FA2H, FAH, FAM149A, FAM161B, FAM3C, FAM50B, FARS2, FBLL1, FBXO27, FBXO30, FCRLA, FER1L5, FGD4, FGF16, FGF22, FICD, FLII, FLT1, FOXF2, FRAT2, FREM2, FREY1, FRS3, FYCO1, FZD10, G2E3, GAGE10, GAGE2B, GAGE8, GAPDHS, GAS2L2, GASK1B, GGA1, GGCX, GIPC1, GLI3, GLRX, GNAT1, GNRH1, GOLGA8J, GPIHBP1, GPR42, GPR68, GPX2, GRIN1, GRK7, GRM1, GRM7, GSPT1, GSTZ1, GTF2H3, GUCA2A, GYPB, H1-1, HADHA, HAP1, HCRTR2, HEPN1, HEXIM2, HIP1R, HLA-DPB1, HLA-DRB5, HMCES, HNF1A, HOXC6, HOXD4, HOXD8, HSP90AB1, HTATIP2, HTR2C, HTR6, IFNGR2, IGFL1, IGSF9B, IL27RA, IL31, INF2, INSC, INSL4, INTS9, IPCEF1, ITGB4, ITGB8, ITIH1, JARID2, KANK3, KCNC3, KCND2, KCNG3, KCNJ5, KCNQ2, KCTD17, KCTD8, KDM7A, KIAA1143, KIAA2013, KIF5C, KIFC1, KL, KLHL31, KLK1, KLK15, KLK2, KRT18, KRT74, KRTAP10-9, KRTAP2-4, KRTAP9-2, KRTAP9-7, KXD1, LARGE1, LARP1B, LBH, LCE1D, LELP1, LGALS2, LIAT1, LILRA4, LINGO3, LMBRD2, LNPK, LRFN4, LRIT3, LRRC24, LRRC43, LRRC4B, LRRC57, LRRC75A, LRTM1, LTB, LY6H, LY9, LYPD4, LYPLA1, MACF1, MAGEB16, MAGEC2, MAJIN, MAP1B, MAP1LC3B2, MAP1LC3C, MAP3K3, MAP3K6, MAPK8IP1, MAPKAPK3, MATCAP2, MAZ, MBTPS2, MEF2B, METTL27, MFHAS1, MFSD2B, MISP, MLLT11, MMEL1, MMUT, MOBP, MON1A, MORN4, MRPL39, MRPS22, MS4A18, MS4A8, MSGN1, MT4, MTHFD1L, MTHFSD, MTNAP1, MTPN, MTX1, MUC12, MUC3A, MUC5AC, MVB12A, MYH11, MYMK, MYO18A, MZT1, NANOG, NANS, NBPF4, NCMAP, NDNF, NDUFAF6, NFIB, NFIL3, NFS1, NIT2, NLRP9, NME5, NOMO2, NOSIP, NOVA2, NOXA1, NPAS2, NR1D1, NUDT8, NUP210, NWD1, NXPH3, OAF, OCIAD2, OPRD1, OPRL1, OR10H2, OR10J1, OR13A1, OR2T12, OR2T27, OR3A1, OR4K17, OR4P4, OR4Q3, OR9A2, ORAI2, ORC1, OTOP2, OTUB1, OVOL1, P2RX2, PALM, PAN3, PANK4, PARM1, PAX8, PBXIP1, PDE7B, PEMT, PEX12, PHAF1, PHF20L1, PHF21B, PHLDA2, PHOX2B, PI15, PIERCE2, PIGF, PIK3CG, PIM1, PITPNM2, PITPNM3, PKNOX1, PLA2G4D, PLA2G4F, PLD1, PLIN3, PLXDC2, PLXNB3, PMFBP1, PNMA6A, POGLUT1, POLR2G, POU2AF2, POU3F2, POU6F2, PPIL3, PPM1E, PPM1M, PPP1R16B, PPP2R5D, PPP5C, PRAMEF15, PRDM16, PRKAG3, PRKDC, PRR14, PRR23B, PRRT1, PRSS1, PRSS23, PTGFR, PTGFRN, PTPN7, PTS, PVR, RAB11FIP1, RAB1A, RAET1E, RASD1, RASGRP4, RASL10A, RASL11A, RASSF5, RBL2, RBM12, RBMX, RCAN2, RDH16, RERE, RFPL4AL1, RGMA, RGS10, RGS2, RHOT2, RIMBP3C, RIMKLB, RNASE6, RNF121, RNF128, RNFT1, RPS12, RPS3, RPS6KA1, RRAGB, RTL5, RTL6, RUFY4, RUNX2, RYK, SAMD4B, SAPCD2, SCGB3A1, SCNN1B, SCX, SEMA4C, SERPINA2, SGCG, SH2D7, SH3BP1, SH3BP2, SHC2, SHISA5, SI, SIL1, SIRPA, SIT1, SLC10A7, SLC13A3, SLC15A1, SLC16A10, SLC19A1, SLC22A17, SLC27A3, SLC30A6, SLC35A2, SLC43A1, SLC43A2, SLC4A1, SLC4A2, SLC52A1, SLC6A17, SMCP, SMIM14, SMPD3, SMPDL3A, SNCAIP, SNRPD1, SNX20, SOD1, SPATA20, SPATA32, SPATA6, SPEG, SPINK5, SPRR4, SPRTN, SPSB1, SREBF2, SS18, SSTR1, STAG1, STAM, STAMBPL1, STARD9, STK16, STMN3, STX2, STX8, STYX, SUPT5H, SURF1, SYNGR4, SYT15, TARP, TBC1D10A, TBC1D19, TBC1D22B, TBC1D32, TBC1D3C, TBX2, TCP11X2, TET3, TGM6, TIMM44, TLCD5, TLR9, TMBIM1, TMEM130, TMEM168, TMEM169, TMEM187, TMEM192, TMEM213, TMEM31, TMEM63A, TMEM89, TNFRSF13B, TNFRSF14, TNFRSF8, TNFSF15, TOR1AIP1, TOX4, TPH2, TRAPPC13, TRAPPC14, TRAPPC2L, TREML4, TRIM10, TRIM25, TRIM40, TRIM72, TRIP10, TRMT2B, TRPV5, TSEN34, TSGA13, TSHB, TSLIG3A, TSNARE1, TTC39A, TTC8, TTLL3, TTR, UBA7, UBB, UBE2D1, UFC1, UGP2, UGT1A8, UNC5A, UNG, UNK, UQCRC2, UQCRHL, USP21, USP26, USP42, USP53, VARS2, VCF2, VGLL3, VIPAS39, VPS13C, VPS25, VSIG8, VWDE, WBP1L, WDFY2, WDR26, WFDC10B, XRN2, YBX2, ZACN, ZAP70, ZBTB12, ZC3H10, ZC3HC1, ZCWPW1, ZDBF2, ZFP42, ZFP92, ZFYVE27, ZG16, ZMYND8, ZNF100, ZNF180, ZNF185, ZNF281, ZNF410, ZNF439, ZNF471, ZNF529, ZNF555, ZNF705B, ZNF716, ZNF784, ZNF800, ZNF804A, ZSCAN26, ZYX
